Paper: PMC3169541
Gene lists read by software from the paper's tables and supplementary files (Rummagene). Names were converted to human gene symbols, whatever the organism studied; row order is not kept.

Column: pgen.1002278.s001.doc-0-Gene
Caption: database identifies more than 70 conditions that can exhibit trigonocephaly/MC as a clinical feature (**Table S1**)  Syndromes with metopic synostosis/trigonocephaly.(DOC)  Click here for additional data file
Genes (14): TWIST1, KIT, ADSL, DPM1, TECTA, PQBP1, FGFR2, PDHX, ERCC6, KCNJ11, FGFR1, FGFR3, OTC, ZIC2
